Gene lists read by software from the paper's tables and supplementary files (Rummagene). Names were converted to human gene symbols, whatever the organism studied; row order is not kept.

Genes (32): ADRA2A, ACTR2, POLR3K, MYLK3, MSMO1, SLC5A3, FITM1, EXOC3L2, RAB5B, PIK3AP1, FGFR2, TNFRSF8, URI1, EHD2, CX3CR1, GNAO1, PEX13, ZIC5, ADAM17, MMP7, SKIL, CADPS2, TMEM204, IFNLR1, CD247, NR4A1, P2RX7, EYA1, ECE1, SBNO2, GNLY, JPH1
Column: fgene-10-01351.nxml--Unnamed_2
Caption: factor superfamily cytokines, the toll-like receptor 7 signaling pathway, and the inflammatory response ( **Table 3**)  The autosomal differentially selected regions (DSRs) among DPL, LW, and three Western commercial pig breeds. The partial candidate genes were given within the SNPs of the top 5% for each regionCandidateSBNO2TMEM204POLR3KGNLYACTR2ADAM17CD247RAB5BGNAO1MYLK3URI1EXOC3L2EHD2TNFRSF8ECE1IFNLR1MMP7CX3CR1P2RX7PIK3AP1CADPS2PEX13JPH1EYA1NR4A1FITM1MSMO1ZIC5SKILSLC5A3ADRA2AFGFR2

Paper: PMC6987402
